Paper: PMC7782176
Gene lists read by software from the paper's tables and supplementary files (Rummagene). Names were converted to human gene symbols, whatever the organism studied; row order is not kept.

Column: TFSR_5_1405565.nxml--Symbol
Caption: 1.5-fold change was set as the threshold, and, thus, 11 significant proteins were obtained (**Table 3**)  Dose-dependent significant proteinsEGFHS1BP3KIF18ASCARF1SLC26A5ZNF451BIN2HPKNG1ORM1TAGLN2
Genes (11): BIN2 EGF HP HS1BP3 KIF18A KNG1 ORM1 SCARF1 SLC26A5 TAGLN2 ZNF451
